Paper: PMC11058244
Gene lists read by software from the paper's tables and supplementary files (Rummagene). Names were converted to human gene symbols, whatever the organism studied; row order is not kept.

Column: 41598_2024_60102_MOESM1_ESM.pdf-1-Primer
Genes (12): TIMP1, SERPINE1, RPL27, TCF21, COL1A1, LOX, LOXL2, ACTA2, PDGFRA, TGFB1, DDR2, MMP1
